Paper: PMC12648380
Gene lists read by software from the paper's tables and supplementary files (Rummagene). Names were converted to human gene symbols, whatever the organism studied; row order is not kept.

Column: RAF-25-0017.nxml-Table_1-Gene_names
Genes (20): TXNIP, PGK2, NDRG1, ACO1, UBE2V2, BNIP3L, FAM162A, ARHGDIB, TCAF2, LDHA, P4HA1, AK4, CSRP2, TPI1, ENO2, GPI, BNIP3, DPYD, PGK1, STBD1

Column: RAF-25-0017.nxml-Table_2-Gene_names
Genes (20): NQO1, UTP18, MRPL23, RTTN, PYCR2, LSG1, MRPS28, EIF2B5, MRPS5, MRPL19, PPP2CB, FDXR, ACOT13, TXNRD2, MRPL24, NOL11, HS2ST1, MRPL4, TFRC, MRPS16
